Gene lists read by software from the paper's tables and supplementary files (Rummagene). Names were converted to human gene symbols, whatever the organism studied; row order is not kept.

Genes (8): ANKRD31, BSND, CERT1, DDX56, HMGCR, NPC1L1, PCSK9, USP24
Column: 13058_2022_Article_1508.nxml--Nearest_gene
Caption: 5 SNPs associated with LDL-C at the genome-wide significance level (P < 5.0 × **1**)  Characteristics of LDL-C-lowering genetic variants proxied for inhibition of HMG-CoA reductase, NPC1L1, and PCSK9HMGCRCERT1ANKRD31NPC1L1DDX56PCSK9BSNDUSP24

Paper: PMC8840684
